Source: Rummagene, which extracts columns of genes from supplementary tables. Genes are given as human symbols even where the study used another organism, and not in the table's order.

Genes (20): TFAP2A, GATA1, FOXA1, CEBPB, JUN, HOXD9, HOXD10, TBP, XBP1, ESR1, NR3C1, STAT4, IRF2, ID1, TP53, PAX5, PGR, GTF2I, YY1, FOXP3
Column: CTM2-10-e211-s009.docx-0-Table_S4_1
Caption: Table S4 TFs gene list for MMP1 with maximum matrix dissimilarity rate 0% from PROMO  Click here for additional data file

Genes (47): PIK3R2, CALM1, CUL5, ERG, ILK, FBXO6, CD4, ELAVL1, CDK2, TDRD3, COPS6, PCK1, TRAF6, CAND1, PUF60, CUL1, NFKB2, SMAD3, TADA2A, SMARCAD1, CRK, SRRM2, DYNLL1, TERF2, RAB5IF, VHL, CENPA, AP2M1, CUL3, NEDD8, EIF4A2, COPS5, HDAC5, POT1, CD40, CUL2, SREK1, ALYREF, ELF3, DCUN1D1, YY1, CUL4B, SAP18, INPPL1, RAD21, ESR1, ARRB2
Column: CTM2-10-e211-s010.xlsx-Sheet1-Table_S5
Caption: Table S5 DDX3‐interacting proteins from BioGRID database  Click here for additional data file

Genes (43): SP1, NOS2, EIF3K, EIF3C, TPM2, EIF3D, SRSF9, EIF3A, PRPF8, BTK, SYNCRIP, EIF4A3, EIF3G, EPPK1, CSNK2A1, EIF3F, SRSF5, IGSF8, FN1, EIF3E, EIF3J, IKBKE, MBD3, HNRNPR, EIF3H, ITGA4, VCAM1, TPR, IL7R, HNRNPDL, EIF3B, MAGOH, ESR1, RBM39, EIF3I, RPS11, ICAM1, U2AF2, CD81, IMPDH1, ATP6V1F, ZNF512B, NUP133
Column: CTM2-10-e211-s010.xlsx-Sheet1-Unnamed_1
Caption: Table S5 DDX3‐interacting proteins from BioGRID database  Click here for additional data file

Genes (47): RPA2, EZH2, HNRNPA1, STAU1, PSME4, EIF3D, SND1, RNF2, RPS6KB2, RPS9, SUMO2, CUL7, FBXW11, TARDBP, EED, NEDD4, SUZ12, RPS2, YWHAQ, TP53, RPS11, IMPDH1, RPS7, PCID2, MAEL, RPS23, ABCF2, APBB1, CAD, LMNA, PIN1, EIF3L, OBSL1, HNRNPR, RPA3, ESR1, NPM1, KDM4B, BYSL, RAC1, RPS3, LGR4, PRKN, IMPDH2, CCDC8, WBP4, RPA1
Column: CTM2-10-e211-s010.xlsx-Sheet1-Unnamed_2
Caption: Table S5 DDX3‐interacting proteins from BioGRID database  Click here for additional data file

Genes (30): UBL7, CDH1, SRPK2, SAC3D1, LMNA, MCM2, PPP1CB, NPM1, SYNCRIP, PUS7, TRAF3, MATR3, MTF1, IRF3, CYLD, SKIC8, NTRK1, PPP1CC, HDAC6, ODF2, CRY2, G3BP1, TRAF6, MAVS, ZNF746, XPO1, YAP1, AHSA1, IKBKE, GEMIN5
Column: CTM2-10-e211-s010.xlsx-Sheet1-Unnamed_3
Caption: Table S5 DDX3‐interacting proteins from BioGRID database  Click here for additional data file

Genes (34): TRIM14, PPIE, PPT1, RUNX1, FGF11, RIOK1, RNF31, TGFB1, TRIP4, TMPO, MED12, CHD4, AAR2, PIH1D1, MAP2K1, SNAI1, KRAS, LARP7, CTNNB1, PRKCZ, IQGAP1, MEPCE, PRPF8, AGR2, GSK3A, TNIP2, REST, HEXIM1, PCBP1, RECQL4, CHD3, TNF, EFTUD2, API5
Column: CTM2-10-e211-s010.xlsx-Sheet1-Unnamed_5
Caption: Table S5 DDX3‐interacting proteins from BioGRID database  Click here for additional data file

Genes (30): CDK9, H4C1, MECOM, RC3H2, RC3H1, SNRNP70, CDC37, VRK1, UBQLN2, METTL3, ITFG1, RBX1, EWSR1, KIN, UCHL3, TET2, XRCC6, CTCF, HDAC2, MATR3, APEX1, EIF4B, USP14, TAF15, PHB1, VIRMA, NR2C2, ZFYVE21, BICD2, FUS
Column: CTM2-10-e211-s010.xlsx-Sheet1-Unnamed_6
Caption: Table S5 DDX3‐interacting proteins from BioGRID database  Click here for additional data file

Genes (61): RTN4, RBM8A, FLNB, HSPA5, LBR, ALDOA, HSPA9, HSPA8, CSTB, DNM1, VCP, EIF2S1, HSPG2, TFAM, FUS, HNRNPA2B1, GRN, TUBB, AATF, FLNA, NQO1, DCN, ASS1, HADHB, ADAR, CDKN2A, HSP90AA1, SFPQ, WT1, ACTB, DYNC1H1, P4HB, EEF2, TARDBP, ACTN4, NME1, PPARGC1A, CS, ATXN2, STXBP1, HMGB1, PCSK9, ID1, TPI1, ATP5F1A, RP9, FDPS, HSD17B10, MECP2, EIF2AK2, PARP1, HNRNPA1, CALR, ENO1, LRP1, PTPN1, JUN, FKBP4, RPS27A, HSPD1, TFRC
Column: CTM2-10-e211-s008.xlsx-Sheet1-Table_S3
Caption: Table S3 RNA‐binding proteins (RBPs)  Click here for additional data file

Genes (61): CTNNA1, HSPA1B, UBE2D1, ELAVL4, MTPAP, ANXA11, RSRC1, ADK, RAN, PRDX1, MDH2, YWHAH, QKI, SMNDC1, ABT1, SNRNP70, TTF2, POLR2L, IMMT, YWHAE, RBM25, RPS6, RBM4, ARF1, GPX4, MAZ, UBC, SCG3, CELF1, YLPM1, PTBP1, UBE2L3, TPT1, HNRNPDL, FASN, EBNA1BP2, ALDH18A1, ELAC2, HSPA1A, MKI67, TSNAX, DDX21, PEBP1, GRB2, TCP1, NDUFV3, MAPRE1, SPTAN1, ACTN1, EIF4E, FARSA, CAST, HSP90B1, APEX1, PRKRA, KPNA2, TXN, CELF2, ATP5F1C, SNRPA, ID1
Column: CTM2-10-e211-s008.xlsx-Sheet1-Unnamed_1
Caption: Table S3 RNA‐binding proteins (RBPs)  Click here for additional data file

Genes (61): ELAVL2, PPIL2, TIAL1, NOLC1, GDI2, MARK2, SORBS2, RBM17, PRMT5, EIF3A, BMS1, ADARB1, PEG10, ID1, PPRC1, ATXN2L, MSI1, ANXA7, PPP1R10, EXOSC1, CDK11B, HNRNPF, C1QBP, YWHAZ, GTPBP4, ZYX, BICC1, BZW2, UBE2I, CKAP4, TFB1M, CCAR1, RPP30, C4BPA, SRSF3, H1-5, GLRX3, ANP32A, PSMC1, TFB2M, RPS3A, ELAVL1, HMGCS2, HNRNPH3, KHSRP, SCAF11, SUPV3L1, ELAVL3, RPS23, PRRC2C, NUCLEOLIN, SEC23IP, NACA, IFIT5, PPP2CA, RPL4, EEF1A1, DDX39B, MRPL43, PPP1R9B, IFIT2
Column: CTM2-10-e211-s008.xlsx-Sheet1-Unnamed_2
Caption: Table S3 RNA‐binding proteins (RBPs)  Click here for additional data file

Genes (61): HSPB1, DUSP11, RRP12, CSTF2T, ZCCHC24, TARDBP, NAP1L1, EIF4A1, SMN1, RRP1, PRMT1, ZNF326, HNRNPK, LGALS3, PABPC1, SSR1, CPEB3, ZRSR2, SF3B4, DBR1, KPNB1, RBM45, UPF1, TNPO1, SF1, KRT18, PPIA, ADARB2, PFN1, XRN2, NOP56, TAF15, HNRNPH1, PPP2R1A, SON, TRA2B, RBFOX1, SREK1, DDX1, UBA1, PRPF18, SERPINH1, FMR1, PABPN1, ID1, UTP20, MATR3, ZNFX1, MRPL10, LGALS1, ANP32B, AQR, HARS2, PNPT1, CDC5L, PPP1R8, EWSR1, HLA-A, GFM1, NPM1, NOC3L
Column: CTM2-10-e211-s008.xlsx-Sheet1-Unnamed_3
Caption: Table S3 RNA‐binding proteins (RBPs)  Click here for additional data file

Genes (61): HUWE1, EEF1G, ADD1, ANXA2, SERBP1, RBMS1, UBAP2, ID1, CCT4, HNRNPD, PSPC1, NGRN, DDX42, EIF4G1, RTRAF, SF3B3, CPSF6, PDIA3, PPIL4, RBM3, RBMS2, SLC25A5, UBAP2L, SYNCRIP, RPL14, PSMD4, DDX5, RAVER1, CCT3, RPS5, SF3A3, HDAC2, DDX41, SUMO1, PCBP2, SSBP1, RPS14, UBFD1, RPS8, HNRNPA3, SF3A1, SNRPD2, DHX15, HNRNPL, RPS9, RPL12, GOT2, NUDT21, RPL19, HSP90AB1, NKRF, GIGYF2, TXNL4B, CCT6A, TSLIG3A, ERAL1, RBM19, TUFM, RPL11, NONO, HNRNPU
Column: CTM2-10-e211-s008.xlsx-Sheet1-Unnamed_4
Caption: Table S3 RNA‐binding proteins (RBPs)  Click here for additional data file

Genes (61): RPS16, H1-2, POLR2G, RPS11, RPS15, NUCKS1, SMG1, SYNE1, BUD23, SRRM2, LIN28A, RPL13, ID1, USP36, CHERP, RPL28, PURA, TCERG1, YWHAG, RPL23A, RPL10A, NCBP1, POLR2H, ZMAT5, CLTC, LSM14A, NMT1, MRPS9, PUF60, WBP11, RPS27, POLR2F, POLR2D, HSPA1L, POLR2I, TRAP1, GANAB, XRCC6, ROCK2, RPS2, POLR2E, UBE2N, POLR2K, RPS20, U2AF1, TBCA, RPL7A, MANF, CLK1, HSPE1, POLR2A, PPHLN1, U2AF2, ACAA2, NOVA1, RPS3, PRPF8, WDR75, POLR2C, POLR2B, POLR2J
Column: CTM2-10-e211-s008.xlsx-Sheet1-Unnamed_5
Caption: Table S3 RNA‐binding proteins (RBPs)  Click here for additional data file

Genes (61): ID1, SRSF4, RRS1, HNRNPC, BAG4, USO1, SBDS, CORO1A, HLTF, SAFB, SCNM1, PPIG, SUMO2, RBMXL1, TOP1, EZR, ZCCHC17, UBTF, PRKDC, UTP14A, TUT7, XRCC5, PRPF40A, TBL2, PPIL1, NOP14, ZFP36L1, CHD3, RPL5, HMGN2, RBM5, MYH9, RDX, LUC7L2, HELZ, RPS17, SNW1, MYOD1, PRPF40B, MTDH, TIA1, CISD2, EXOSC9, ECH1, RIMS1, IFI16, EXOSC10, POU5F1, ZFC3H1, LUC7L, METAP2, FBL, YTHDF3, RPL7, AKAP8L, PABPC4, EIF3E, BST2, PHF5A, ZFP36, BTF3
Column: CTM2-10-e211-s008.xlsx-Sheet1-Unnamed_6
Caption: Table S3 RNA‐binding proteins (RBPs)  Click here for additional data file

Genes (60): BUD13, ID1, TSEN54, HOXB6, STAU2, TNS1, SMC1A, DDX23, ZC3HAV1, MTO1, MYO5A, TCOF1, TOP2A, TACO1, MRPL19, HNRNPR, MBNL1, LSM2, SNRNP200, SNRNP35, KIF1C, ALG13, PLEC, PARN, LAS1L, NLRP11, PRPF3, DHX16, YARS1, LRPPRC, DDX20, OASL, NCOA5, RNPS1, SNRPN, IBA57, AFF2, RALY, TSEN34, ZC3H10, RRP9, RARS2, RBM28, FIP1L1, RPGR, PHF6, PRPF31, GNL3, DROSHA, SNRPB, RNPC3, RBM10, CLP1, XAB2, TSEN2, SNTB2, DKC1, PQBP1, CNBP, FSCN1
Column: CTM2-10-e211-s008.xlsx-Sheet1-Unnamed_7
Caption: Table S3 RNA‐binding proteins (RBPs)  Click here for additional data file

Genes (61): IGF2BP3, LSM6, SNRPF, PELP1, LSM7, LSM4, PRPF4, PPIB, HDGF, COL14A1, EIF2S2, TMSB4X, NHP2, SSB, GEMIN8, TRIP6, CAVIN1, SNRPE, TRIM28, SNRPG, HNRNPAB, CANX, EIF4A3, DCD, SPEN, FKBP3, LSM3, SNRPB2, SPTBN1, NOVA2, XPO1, PRPF6, ARHGEF1, EIF4H, IGF2BP2, EIF5A, RPLP0, SLC3A2, LSM1, IMP3, KHDRBS1, TGS1, SRSF2, GEMIN5, CRKL, CSRP1, SNRPD3, S100A4, LSM5, SNRPD1, DSP, NAP1L4, FNDC3A, RPL32, HNRNPM, GAR1, STIP1, ILF2, FXR2, RPL29, ID1
Column: CTM2-10-e211-s008.xlsx-Sheet1-Unnamed_8
Caption: Table S3 RNA‐binding proteins (RBPs)  Click here for additional data file

Genes (61): BZW1, RPS19, RPL10, NSUN2, NSUN5, RBM20, EFTUD2, PRRC2B, SARS2, RPL17, SRFBP1, APEH, PRRC2A, SRPK2, H1-4, DUSP14, RPL35A, PUS1, USP10, RPS24, RPL15, ABCF1, MRPL28, CDK13, SEC63, SARNP, FRG1, RBM15, PTBP2, C1orf35, KTN1, YARS2, EIF5A2, BOP1, YTHDF1, SRRT, SRSF6, RPS7, ID1, KHDRBS3, RPL26, TUT1, ZCCHC7, EIF4G3, TPR, PTCD2, HMGB2, RPS10, SART1, RPS28, TSFM, UTP3, H1-0, SECISBP2, SRPK1, SRP72, SND1, RPS26, TUT4, DIS3, PSIP1
Column: CTM2-10-e211-s008.xlsx-Sheet1-Unnamed_9
Caption: Table S3 RNA‐binding proteins (RBPs)  Click here for additional data file

Genes (61): MBNL2, DDX18, DHX9, CSNK1E, CASC3, ID1, RPL23, ZFR, WDR43, ZC3H14, CHD2, SRSF1, MRPL40, THOC6, TOP3B, DAZ1, YBX1, MRPL3, H1-10, TENT5A, RPL36A, PPP1CC, MYBBP1A, NOL3, UPF3B, SNIP1, LIN28B, FASTKD2, XIRP1, G3BP1, MOV10, SUCLG1, MCAT, CLK3, PNN, PUM1, R3HDM2, LTA4H, GOLGB1, SRSF10, EPPK1, THOC2, PES1, CEBPZ, H1-3, RPL37A, RPL24, TRIM25, RPL31, DDX3X, ANKRD17, ZFP36L2, ZNF346, MRPL44, DDX6, RPSA, RPL21, DAZ4, NUFIP2, NUSAP1, CPEB4
Column: CTM2-10-e211-s008.xlsx-Sheet1-Unnamed_10
Caption: Table S3 RNA‐binding proteins (RBPs)  Click here for additional data file

Genes (61): DHX38, ID1, RBM39, AHNAK, SSRP1, PA2G4, SAMD4B, ALDH6A1, ZMAT3, OLA1, WDR36, ALKBH5, DEK, RSL1D1, RPS18, BCLAF1, KCTD12, ALYREF, SRSF9, EIF5B, DDX39A, NOP2, H4C15, LARP1, MAP3K20, PPIE, CWC22, CWC27, RPL6, SRP14, YTHDC1, RPS12, SAMD4A, PCF11, MRPL9, IGF2BP1, ZC3H4, MRPS24, FBRSL1, PRMT7, HEATR6, NAA15, SRSF5, H4C8, PRR3, TCF20, RBMX, FAU, TPD52L2, CPSF2, ILF3, A1CF, WDR46, HK2, SCAF1, PPAN, TRUB2, EED, EIF3H, SF3B1, NUMA1
Column: CTM2-10-e211-s008.xlsx-Sheet1-Unnamed_11
Caption: Table S3 RNA‐binding proteins (RBPs)  Click here for additional data file

Genes (61): EIF4B, DIDO1, IVNS1ABP, EIF3CL, MRPL13, XPO5, POP1, DHX32, SRSF7, NOL10, RPL3, GTPBP1, RPL18A, POLRMT, TAGLN2, FASTK, CNOT1, ACIN1, PCBP1, FUBP1, NOMO1, SUPT5H, RPS13, ESRP1, ERH, API5, AKAP17A, ELAPOR1, L1TD1, ID1, JMJD6, TES, FASTKD3, MEX3A, LYAR, CTNNBL1, MYO18A, RTF1, EIF3D, SEC61B, NOC2L, FXR1, RBM14, RBFOX2, EIF4A2, AKAP1, BRDT, FAM120A, TRMT1L, GTF2F1, RBM47, CCDC9B, DDX17, RBPMS, PRPF38B, RPL30, DIAPH1, EIF3C, BYSL, RBFOX3, PKN2
Column: CTM2-10-e211-s008.xlsx-Sheet1-Unnamed_12
Caption: Table S3 RNA‐binding proteins (RBPs)  Click here for additional data file

Genes (61): NKAP, DAZ2, CIRSR, ZNF598, TXNL4A, SRPK3, GRSF1, PAK1IP1, ZNF593, DAZL, SSBP3, ID1, DDX10, UNK, SF3B5, ARCN1, DARS1, APOBEC3B, FASTKD5, ZNF622, RPL22, TCF25, RPS4X, HTATSF1, SAP18, STRBP, RBPMS2, CLNS1A, LARP7, NASP, FASTKD4, RPS25, TRIM71, CPEB1, LGTN, SRRM4, PURB, SART3, EIF4G2, RC3H2, G3BP2, CAPRIN1, EDF1, RRBP1, CCDC47, RBBP6, EIF2D, RPL27, HEXIM1, SEC61A1, WTAP, PUM2, LRRC59, EIF1B, SCAF4, SRSF11, RPS21, DAZ3, NBPF10, SYF2, EIF4E2
Column: CTM2-10-e211-s008.xlsx-Sheet1-Unnamed_13
Caption: Table S3 RNA‐binding proteins (RBPs)  Click here for additional data file

Genes (61): NAA38, STAU1, NXF1, CDC42EP4, SLIRP, RBM6, SLBP, RBM26, DNAJC2, THOC5, SDAD1, SUPT6H, MKRN1, PATL1, NOL8, PDIA4, EIF1AX, RBM23, SUB1, FUBP3, PRPF19, YBX2, RCC2, AEN, UBE2O, VIRMA, NGDN, ZC3H15, RBM12, HNRNPLL, DHX30, PDIA6, LUC7L3, SF3B2, TWF2, MFAP1, LSM10, OTUD4, YTHDF2, SURF6, HNRNPA0, EIF4ENIF1, RPL27A, KRR1, DUT, CHLSN, TNRC6B, TCEA1, ANKHD1, SRRM1, PPP4R2, KHDRBS2, TFIP11, NAF1, RPS15A, MAP4, ID1, DYNC1LI1, CSDE1, YJU2, LARP4
Column: CTM2-10-e211-s008.xlsx-Sheet1-Unnamed_14
Caption: Table S3 RNA‐binding proteins (RBPs)  Click here for additional data file

Genes (61): PWP1, NAT10, DDX55, SAFB2, FTSJ3, SLU7, APOBEC3H, TDRD3, SAMSN1, HERC5, RC3H1, MRPS26, MSI2, POLR1E, RPS27L, BRIX1, DZIP3, TRIM56, YTHDC2, DHX36, ASCC3, DDX51, DDX56, HMGB3, NPM3, AKAP8, DDX54, RPL13A, USP39, PNO1, IMP4, RAMAC, TBL3, TNRC6A, URB2, DMGDH, APOBEC3F, APOBEC3C, SPATS2, WDR3, MEPCE, RRP8, DDX52, RBM38, SPATS2L, NUP42, MEX3B, WDR83, MTREX, DHX29, RPF1, HEATR1, ID1, SNRNP27, ESS2, CCDC86, IPO5, MEX3C, CSTF1, DHX33, RBM34
Column: CTM2-10-e211-s008.xlsx-Sheet1-Unnamed_15
Caption: Table S3 RNA‐binding proteins (RBPs)  Click here for additional data file

Genes (61): TRMT2A, DHX8, EMG1, MPHOSPH10, GSPT1, PLRG1, SMU1, PDAP1, HNRNPUL1, POLDIP3, UTP6, NOP53, RPF2, UTP15, TSR1, CCDC124, GNL2, NOL6, ZNHIT6, KRI1, HNRNPA1L2, NSA2, XRN1, RRP36, PWP2, MRTO4, SNRPC, DDX24, REXO4, PDCD11, NOP16, PRPF38A, NOC4L, DDX47, ESF1, RRP1B, EXOSC4, UTP18, EXOSC2, EXOSC6, SRP68, GRWD1, ID1, CRNKL1, FARSB, MAK16, TEX10, WDR77, URB1, CCDC137, FCF1, SUPT16H, LARP4B, ZNF638, HNRNPCL1, ZNF579, ZCCHC3, NVL, HNRNPH2, DCAF13, NOL11
Column: CTM2-10-e211-s008.xlsx-Sheet1-Unnamed_16
Caption: Table S3 RNA‐binding proteins (RBPs)  Click here for additional data file

Genes (61): DAZAP1, CPSF4, PNISR, MKRN2, NOM1, HNRNPUL2, PCBP4, DDX27, PURG, PCDH20, DHX57, THOC1, RPL36, C1orf52, DDX50, MRPL42, C11orf68, NOMO3, MRPS28, TRPT1, GPATCH8, INTS6, ENOX1, CSTF3, POLR1G, GPATCH4, EIF5, CIRBP, DAP3, DHX35, PAPOLA, DNTTIP2, MRPS11, GTF2E2, CDK12, RBMS3, NOMO2, WDR6, DDX31, CCDC59, SELENOH, UCHL5, NIP7, MACF1, RBM46, CGGBP1, DDX28, SECISBP2L, BCCIP, DNAJC21, PPAN-P2RY11, PARP12, HMGN5, NOL7, MRPS7, HDLBP, ZNF768, NOP58, RPN1, NOA1, ID1
Column: CTM2-10-e211-s008.xlsx-Sheet1-Unnamed_17
Caption: Table S3 RNA‐binding proteins (RBPs)  Click here for additional data file

Genes (60): FNDC3B, MRPS30, MRPL20, MRPS5, CSTF2, CPSF1, MBNL3, NOSIP, NMD3, SRP19, TRMT1, CPNE3, ESRP2, TRMT6, BCAS2, LSG1, RBMY1A1, RPUSD4, ID1, RPS19BP1, MRPL54, MRPL41, MRPL27, MRPL14, LSM14B, UTP25, PHAX, GEMIN7, METTL16, ZC3H7B, RBMX2, RBM7, MRPL15, DUS3L, GSPT2, MRPS31, ETF1, SURF2, MRPS14, MRPL32, POLR1F, MRPS21, MRPL11, C12orf43, PTRH1, DNAJC17, WDR33, CWC25, EIF3J, RRAGC, RPUSD3, DIMT1, RRP15, REPIN1, SRSF8, ZNF385A, FYTTD1, ZCCHC9, MRPL4, TRA2A
Column: CTM2-10-e211-s008.xlsx-Sheet1-Unnamed_18
Caption: Table S3 RNA‐binding proteins (RBPs)  Click here for additional data file

Genes (60): RBM12B, ID1, THRAP3, SNRPA1, CPSF3, THOC3, HMG20B, THUMPD1, RBMY1J, ZC3H13, MRPS27, ZRANB2, SLC25A11, WBP4, SRP54, MAGOH, RBMY1F, FLYWCH2, PTCD3, CNOT4, ZC3H8, RBM15B, CLK4, SUGP2, MYEF2, CCDC9, STRAP, PPIH, THOC7, ZC3H18, CDC40, WDR25, CCDC12, LARP1B, ARL6IP4, CPSF7, ZC3H11A, ZC3H7A, RBMY1D, RBMY1B, RBM33, PRP4K, CWC15, ZCCHC8, DDX46, CD2BP2, S100A16, RPL8, RPL35, SLTM, MRPS23, CLK2, RBMY1E, BUD31, DNAJC8, EIF3G, U2SURP, RBM27, NTPCR, LRRC47
Column: CTM2-10-e211-s008.xlsx-Sheet1-Unnamed_19
Caption: Table S3 RNA‐binding proteins (RBPs)  Click here for additional data file

Genes (31): PUS7, PEF1, FAM50A, ID1, FAM120C, SLC16A3, CHCHD1, RBMXL2, CELF4, MRPL39, ERI3, MRPS15, CELF6, MAGOHB, FSAF1, NOL12, RPP25, R3HDM1, CELF5, MRPL45, MRPS12, CELF3, FAM32A, MRPL1, CPEB2, MTHFSD, FAM133B, MTIF2, ISG20L2, RRP7A, PABPC5
Column: CTM2-10-e211-s008.xlsx-Sheet1-Unnamed_20
Caption: Table S3 RNA‐binding proteins (RBPs)  Click here for additional data file

Genes (9): TP53, CDK4, MMP1, BCL2, GAPDH, ESR1, DDX3X, YY1, AKT1
Column: CTM2-10-e211-s012.docx-0-Table_S7
Caption: Table S7 List of primary antibodies used in the study  Click here for additional data file

Genes (26): UNC13B, RBBP7, RPL36AL, DNAJA3, CLP1, ANLN, SSR3, IRS1, ACACA, SLC25A4, RPL21, SNRPD2, SLC25A6, ZG16B, SLC25A1, CHD6, ZC3H11A, HNRNPA1L2, DDX3X, FAU, TUBA1C, MAP6, HSPA5, NUDT21, TMEM33, OXNAD1
Column: CTM2-10-e211-s007.docx-0-Table_S2
Caption: Table S2 Mass spectrometry assay revealed 51 differential proteins  Click here for additional data file

Genes (25): PFKL, APOBEC3B, KRT6A, TRIM21, DAZAP1, SLC25A22, EIF4G2, DYSF, RARS1, SRRM2, CKAP5, IMPDH2, G3BP2, SLC3A2, ARHGAP33, RPL38, SLC25A13, RPL10L, RPN1, XRCC6, RPL18A, CEP126, RPL7, KDELR1, KRT77
Column: CTM2-10-e211-s007.docx-0-Table_S2_2
Caption: Table S2 Mass spectrometry assay revealed 51 differential proteins  Click here for additional data file

Paper: PMC7568852
